Gene lists read by software from the paper's tables and supplementary files (Rummagene). Names were converted to human gene symbols, whatever the organism studied; row order is not kept.

Genes (328): NPR2, CD1C, PFKFB3, IL16, MOCS1, PTPN6, B4GALT3, SHC1, LDHC, ACOT4, NDUFB7, PFKFB4, IFNG, H6PD, FURIN, HCK, OPRD1, ADCY7, TNFRSF10C, TNF, ALDH18A1, PLD4, DBH, TNFRSF13C, PLA1A, POMT2, PGM3, CSF2RB, NDUFA1, AKR1A1, FASN, PTPN11, TNFRSF9, IL18RAP, NCR1, SUCLA2, AMD1, DHCR7, NRP1, EREG, LIPG, CCL7, LTBR, CHKB, GGCX, IL9R, MIF, ENO1, B3GALNT2, SEMA3C, IARS2, PFKM, IL22RA2, NDUFA6, FUCA2, NOD1, CERS4, GALNT4, TNFRSF10B, CAMP, CD40LG, ITGAL, ESM1, MAP3K14, SBDS, PIK3R2, PLOD1, CSF2, HSD17B10, PLOD2, AMDHD2, PIP4K2B, ACAA2, MTHFD1L, PLOD3, ADCY1, CD79B, PDXP, GALNT2, TPT1, PMM2, COX6A2, IL21R, SDHC, SEMA4F, MTMR4, TNFRSF12A, EXT2, SULT1E1, NCOR2, HSD17B12, MGAT4B, CD38, GALNT10, CANT1, COX7B, KYNU, AMACR, CCR7, ILK, RENBP, BDH1, NUS1, NFKBIZ, UPP1, PLA2G7, TFRC, TGFBR1, HSPA5, MGAT2, ZAP70, UCK1, AK4, HDDC2, B4GALT1, SDS, FAM3B, LYPLA1, IL12RB1, CCL17, GALNS, ELOVL1, GGPS1, LPIN3, ALG5, NMNAT3, TNFRSF13B, ACLY, MTMR2, LCK, LEPR, NDUFB4, PRODH, NDUFA13, P4HA1, JUN, CHPF, ACSL6, HPGDS, CD1B, HSD17B2, PPARG, FLT1, TNFAIP3, A4GALT, ACAA1, C5AR1, CD247, CXCR6, GCH1, AMY2B, NME4, TLR7, GOT1, NDUFA11, CYP26A1, APOBEC3F, IL27, TNFRSF1B, PDIA3, PDF, GPX4, FASLG, CAD, C1GALT1, VEGFA, AGPAT1, PTK2B, MAP2K1, PDK1, HAMP, SGPP1, UQCR10, TGFB1, LSS, PGM1, ALG11, SQLE, NDUFA2, FDPS, CSGALNACT1, CXCR3, LDHA, GBE1, DPAGT1, TSHR, ACSS1, CHPF2, FGF9, CYSLTR1, VKORC1L1, PAPSS2, PLAUR, CSK, MFNG, PGAM1, AGPAT4, HK2, TNFSF13B, GMFB, GPX8, PIK3R5, GNPAT, CSF2RA, IL10RA, IL12A, ALDH4A1, LAT, IL34, MIOX, CD8B, MTMR6, L3HYPDH, PDE6B, GMFG, IL3RA, PTX3, POFUT1, CD86, CANX, NDUFS7, IGF2R, PGK1, PFKP, TGFA, GANAB, CTLA4, AMPD1, ALOX12B, NTPCR, CCL22, PCYOX1, GPCPD1, IMPDH1, ACADS, GHRL, ANGPTL6, GALNT3, B4GALT2, CD28, PDE2A, NAMPT, LPGAT1, LIMS1, MGST1, ICOS, CXCL8, HAGH, DDOST, DSE, PAFAH1B2, PIGF, DLL4, GART, ASL, EXT1, BTK, CHST7, VCAM1, LPCAT2, KLRD1, APOBEC3H, SEMA4D, PIGT, EPHX2, CD8A, MAN1C1, AHNAK, PLA2G2D, CD1E, PDE4D, LPCAT1, LIF, PKM, NPL, IDH3G, GCAT, TNFRSF11B, FLT3LG, ASMTL, SMYD2, BCO1, NDRG1, P4HA2, OSMR, ISG20, SCD, P4HA3, ACACA, CYSLTR2, PGM2, SEMA3A, AGPS, CYP51A1, ECI1, COX6A1, SEMA6B, XCR1, POFUT2, BCAT1, HMGCR, MSMO1, CERS2, GCDH, DHDH, RPN2, HMGCS1, IL1B, PRDX2, UCK2, TXNDC12, CDO1, INSL3, CHIT1, FUT7, SHC4, TNFRSF10D, GXYLT1, KLRK1, IDO2, MAN2A1, GNPNAT1, GAPDH, PDCD1, BMP6, PAICS, EGFR, PNP
Column: Table1.XLSX-Sheet1-Symbol; DataSheet3.CSV--Unnamed_0
Caption: Click here for additional data file

Paper: PMC9935837
